Paper: PMC6478927
Source: Rummagene, which extracts columns of genes from supplementary tables. Genes are given as human symbols even where the study used another organism, and not in the table's order.

Column: 41467_2019_9712_MOESM7_ESM.xlsx-DGCR8-IP-Unnamed_1
Caption: facilitates processing of a subset of miRNAs whose maturation is dependent on METLL3-mediated m6A modification2**4**  Supplementary Data 4
Genes (131): RAB1B BAZ1A MCM7 PPIB AMER1 TUFM FXR1 NME1 COG4 PRDX2 RAB35 NPHP3 TNIP2 MOV10 NKAP RCN1 EEF1G ALDOA MROH7 HNRNPD RBM14 NQO1 BDP1 HSPA5 SRSF4 KPNB1 AHSA1 ACTC1 TRAP1 RPN1 GCN1 CCT6A JAK1 DGCR8 HNRNPU ILF2 UBA1 RGS11 DHX15 DDX23 ERP29 RAB7A PRR11 MDN1 TKT NAB2 RAB10 LMNA AHCY LDHA MX1 TYK2 ACTN4 SLU7 SMC1A GLYAT CROCC EEF1D TAF1L AP2B1 GSTP1 PA2G4 MINK1 VPS35 PABPC1 SF3B3 GANAB PARPBP PTBP1 MATR3 DDX6 LDHB DHX9 NAA16 DDB1 PHF1 P4HB ABHD3 SPTBN1 LAMC3 HNRNPR THOC7 CAND1 ACTB C1RL SMG5 EEF2 PDIA4 DAW1 HNRNPK XRCC6 NPM1 CABLES1 PGK1 MCM4 RAB12 UPF2 UNC5B TANC1 PRDX1 HNRNPM IPO5 SRRT CPAP PHGDH SNED1 OAT SGSM3 PALMD ASNS CALR HSPA9 OLA1 ETFA XRCC5 DVL3 C1QBP RO60 UTS2 NPLOC4 DDX5 PDIA6 CDT1 NBAS PLD1 PDIA3 DDX3X CBLN1 CKAP4 CALU DECR1

Column: 41467_2019_9712_MOESM5_ESM.xlsx-25-WT-PD-Unnamed_1
Caption: Although RNA-binding protein HNRNPA**2**  Supplementary Data 2
Genes (1038): NUP62 RTKN2 PPIB VPS51 EEF1B2 RAP1B TAP2 SRPRA PKN2 MYH6 ADAR NOP58 PAK2 ITPRID2 IPO7 MEX3A WAPL AP1B1 DDX17 PTBP2 PAF1 MYG1 KRT82 RBBP7 AMER1 ELP1 KCMF1 ARF4 BTF3 CDC16 VWA1 RAB5C NAA15 AP1G1 MYO1C HPRT1 MBNL1 XRCC6 HAUS5 CHD4 EIF3K EID2 ERO1B STIP1 EEF1G MYL6B XPOT NPHP3 TFRC HSPB1 APOBEC3H BORA RTN4 ANXA1 ACOT7 NCLN LDHA CDV3 TMED9 STK26 RTN3 ESYT1 SENP5 FRMD3 MOGS GCN1 ACAA1 MON2 MSH2 FADS2 TXNL1 DEUP1 RBM17 IPO5 GIT1 NCOR2 HSPB8 IKBIP EIF2A FSCN1 RTTN DDX21 AAAS VPS4B CEP85 FBXW11 L1CAM TMX4 RPN2 ASAP2 PRPF19 PCNT RAB7A XPO1 FBRS PRPS1 SON HSPA5 ACTN3 EFHD2 PID1 ABCD3 ZP4 ARPC5 FOXK1 PDE12 PGAM1 CD5 PEX26 CSE1L NMT1 RAB10 ETFB SPECC1L SRP14 TOR1A CELF1 PARD3 TOR4A PA2G4 U2AF2 MYO5A NFIC LARP4 MRTFB PYGB CUL3 CTBP1 MYO1B UBE2M SCFD1 PHB1 GRK4 ACTN4 LDHAL6B IRAK1 RHPN1 KIF23 DRC4 NUP88 MET EIF3B DECR2 HLTF PRDX1 NUP85 CPT1A CNDP2 TMX3 SETD2 P4HA2 P3H2 MYO1D ALDH18A1 G3BP2 WBP11 ISYNA1 MATR3 PPIL1 PABPC5 YBEY RBMS2 PUF60 EMG1 CHMP5 TRAF7 TPM4 TIAL1 XRN2 GLRA1 MT-CYB BAG2 LTN1 STAU1 REXO1 GIPC1 BAZ1A MYH14 DOCK8 EIF3H SYVN1 C1QBP PSMD8 BAG3 IKZF3 UBTF HOOK2 MAP1B PUM1 INF2 IPO9 SDHA LEMD2 TTC1 EHD4 CNN2 FLOT1 WDR64 ABCE1 NSDHL CRTC1 EMC2 HNRNPK CDK17 UBXN1 ZNF76 NIN UQCRC1 GRSF1 ADGRB1 EPHA2 PRPF31 MAP1S COPB1 CSN2 VAT1 TWF2 UCK2 PCID2 RAB6B MMP3 RAF1 ARL6IP5 HACL2 HMGB3 SRP68 MYADM PLOD2 ASPH VPS36 PRDX5 MYPN SMC3 PIGS ECI2 HMOX2 MROH7 RAI14 WFS1 UQCRC2 MTDH ARL1 SOX7 STK3 NR3C1 RAB28 AP1M2 PPP1R13L DAW1 TCEA1 DDX46 NEFH CDC37 MISP MYH11 CLPB STUB1 ATG9A STAT3 RTCA SDF2 SET EIF3F UACA STRAP UBA3 PSPC1 KANK2 TPP1 WHRN EXOC4 NAA16 GDF10 CNOT1 KNTC1 CERS2 BMP15 EWSR1 LAMC2 OAT DLD EIF3J PARK7 UAP1 CCT6A CDK9 KCTD7 SNTB2 HSD17B10 SAR1A RCC2 TMX1 NRBP1 DHX9 LDHB PRDX6 TPM1 AHR ARPC2 STX1A NUDC NIPBL CNN3 DRG2 SRRM2 RPN1 ILF3 GALK1 CAND1 BPTF TPX2 NUMB NLRP3 EIF3M ALDOC PGM1 PSMD2 NCOR1 FITM2 ACACA ALYREF VMP1 HSPA9 HK1 ACOT8 POLDIP3 PEX14 RBM39 FEZ2 TP53 NUDT9 C2CD5 PTBP3 PFDN2 HDGF UNC5B DPY30 MCCC2 HDAC2 TPM2 P4HA1 SACM1L MYH10 CCDC88A ASXL3 SPAG9 PCCA CHID1 SRSF1 CBY2 DDX6 SHQ1 KCNK9 ANXA11 DMD NSUN2 ABCF2 G3BP1 GFAP AHSA1 MPRIP KDM1A CUL4B CMC2 SLTM ARPC3 SMU1 PCBP2 RTCB MASTL EEF1A1 SAE1 RGS11 RER1 AGO2 MAP4 HEXB SEC13 ACSL4 WDR77 RCN1 TYK2 RBM42 ACTB DBR1 CALD1 H2AZ1 FRY MTCH2 DHX36 PTK2 KIF2A PRDX3 NASP SMTN SYNC VDAC3 TNIP2 PBDC1 EIF3I TPD52L2 UHRF1 TOM1 FAF1 LMAN1 HNRNPD LIMA1 FEN1 TOP1 OPA1 MARK2 ERO1A RIC8A CKAP4 PATL1 NFKB1 BZW2 UFL1 ESPNL COPA STT3A TET2 CFAP221 TPM3 ARAF PYCR2 MRE11 AIMP1 LASP1 PSMD5 KNL1 ACLY LIX1 KAT2B ETFA EMC7 BASP1 KMT2B LRP2 RCC1 UNK CDC42 MYOF RBM27 UCKL1 ZYX GNL3 HNRNPU CRIP2 RRBP1 MIB2 THOC7 EHD2 FUBP1 HNRNPL PLEC AP2B1 PDCD6 ELL FLII PSME3 VDAC1 LSG1 ZFR GBF1 RAB21 TECR CROCC GNA11 PARP1 SVIL PLRG1 PLIN3 JAK1 PDIA3 PARPBP OPHN1 DHX32 ESYT2 NPAP1 SGTA FLNC SUPT5H BUB3 INSL4 FADS1 MCCC1 TMED4 MTMR8 AHCY RBM24 NONO VPS41 RBM4B PADI2 ABR ACADM TRAP1 ARL8B EGFL8 ELOB TARBP2 PATJ ILK AP3M1 EMD SRSF6 RBP2 TAOK1 HNRNPM COPG2 AUP1 MCM5 CDC23 PRC1 GSTO1 TTC27 PHGDH KIFC1 PTBP1 UTS2 TDRD5 SCN1A GNAT3 HCFC1 SBF1 MSH6 CPSF6 MAPKAP1 APMAP NUP54 LMNA ATRX CNPY2 DHX15 ACTN2 DOCK7 NSF EIF3G PGAM5 VPS53 IDH3B EPDR1 HUWE1 SKIC8 NCEH1 PLCB1 CRTAP INPP5D UBE2Z PSME2 DDX3X CNTN2 EMC1 SCYL2 MOS NFS1 MEI1 DDHD1 CD44 OGT ANXA7 EEF1D DRG1 DDX20 RERE CSDE1 KTN1 ENAH TAOK2 OAS3 HADHB GLRX3 DAPK3 FLNA NPTX1 FUBP3 SGK3 RBM14 REM1 MYEF2 HDHD5 RHPN2 ATN1 HMGN2 PALS1 TBCA MFGE8 SYTL4 ZNG1F NFIX THOP1 DHX16 POTEE PPP1CA OLA1 QKI VPS35 DHCR7 ZFHX3 NOP56 PCNA PTH2 PSMD3 TMOD3 FAS CRTC3 COPB2 TYRP1 PKP3 RFC5 FKBP4 NUP35 XRCC5 GLRB BCCIP NAT16 ANXA2 CYB5B FHL2 SERPINF2 PCCB PLD2 LCA5L ARRB1 PPIA MVP ACAT1 KIF4B TES ITPR2 SFPQ DDI2 NOLC1 ABCD2 PANK4 HAT1 RTKN SMAP1 LZTS3 CD59 TCAF2 ATXN10 NCBP1 PRR5 NUCKS1 MAP7 PRKDC KIF5C PPID CILP TRIM6 APEX1 TMX2 TBK1 PLIN1 GLOD4 AP2A2 PUM2 PSMD4 GATA4 TGM2 AIFM1 EYA4 KRT7 BRAF CCN6 SARNP ABCB7 AP1M1 CDK1 DBNL ASCC3 NUP93 GRID1 PTPN2 MIPEP POMT2 OXSR1 TDRP ACTN1 KNOP1 ARPC4 EGFR STT3B HYOU1 ARFGEF2 RASAL2 FAF2 MACF1 ADPGK EEPD1 SRSF7 IRGQ CAPZB TCP11 SYPL1 CNTRL COPG1 TFB2M ACSL6 RAB15 LIMS1 PEPD MCM7 CNIH4 EIF3A SPTLC2 SF3B1 OR6N2 B3GALT4 ACAD9 PWP1 S100A6 RFC2 PPOX AQR PLD3 AKAP8 MADD ACOT9 PGK1 MCM4 AGO3 MYO9B NEURL1 ATP5PO CALU PTTG1 GNE IVD HIP1R ROCK2 TIMM50 GNAT2 SLK PPT1 WNK1 KMT2C CABLES1 TDRD3 TSN CAP1 FLNB DDB1 ADH5 DDOST DVL2 SYT9 AIMP2 NPM1 ACAP1 SPTBN1 HSDL2 ACSL3 AGR2 ADAM9 LUZP1 PNPT1 SNX9 IPO4 MLH1 GGA1 AP2M1 CCDC6 RAB1B BDH2 SREK1 MYL6 GGH CHST1 PABPC3 PCBP1 RGS12 CEP97 CD63 VAPA UGDH HNRNPR MYO1E ZWINT DCTN4 UBR4 FMR1 RAB1A LCMT2 CHGB GDNF RGPD3 DDX1 CARF KIF5B RAB5B IFT80 IDH3A TUFM PPP1R12A MCM3 RAB35 ECD CLPX RAN PPP6R3 WDR5 TKT CDC5L ABHD6 APLP2 CPNE7 CARM1 RFC4 CLINT1 ILF2 URAD PALM2AKAP2 CUL1 RRP12 DDX47 TACC2 P4HB PON2 SYK NUCB1 EIF3D KRT84 BRWD1 CAPG CPEB4 DFFA PSMD6 TRIM28 PHF6 TBCB WDR59 TLN2 G6PD PELO MTCL2 MAP2 SGPL1 ANXA5 CLCN4 LAS1L TXLNA NUP58 AGPS MRC2 VDAC2 GNAS SFXN1 PCLO CLIC1 AAK1 UBA5 PDIA6 BCAP31 SCP2 GNL3L MEPCE KRT85 PRPS2 TWF1 FBLL1 ACACB ZMPSTE24 PABPC4 EIF3L CTSA COTL1 BAZ2A NOD2 STK4 TFG HACD3 SRP54 SENP3 LMAN2 GRHPR LYPD5 TNPO3 GSTP1 FBXL7 PLOD1 NUFIP2 API5 SRP72 BIRC2 STAT1 KPNB1 GMEB1 EMSY SMAP2 TRIM4 RBBP4 DDX41 DECR1 ROS1 UBAP2 COQ8A APEH MYH9 DCAF7 PSMD1 SND1 TIMM44 DNA2 NME1 DCLK3 NUB1 COPE DKK3 EPHB6 DDX5 MLST8 CD70 UBR5 GNA12 RIGI PPP1R3A HAUS6 GANAB RFC3 NLRC3 DKC1 BZW1 MYO1A CAVIN1 HMGB1 GFPT1 PABPC1 RAB41 EEF2 MYO6 KHSRP FUS PODXL SPAG1 LXN MYH7B TMOD2 HM13 STOM AGFG1 ALG1 NUP98 MPHOSPH10 BEX2 CENPU TTC17 ACTC1 SZT2 MAPK8IP3 MYL1 ECH1 ADRM1 MUC6 ARCN1 OSTM1 EHD1 MINK1 SEC62 PSMD7 INTS12 OTUB1 ABCD1 HHIP CCAR2 EIF3E DDX50 RO60 KLC2 TLN1 EXOC3 VASP SEC63 SNRPD3 FXR1 GALE RCN2 NEDD4 PKP2 ABCC12 GCDH CALR MTCL1 SRPRB BLM KRT38 KIF2C MYO3B HAX1 HNRNPF FBXO41 KANK1 KCNV2 GTF2I RDH13 EFHD1 WDR41 ALDOA UBA1 AKT2 HELZ NUDT21 PRMT1 DUT PLOD3 TRAPPC14 RALA RPL14 PDIA4 WDR1 NEFL EXOC5 TCF12 AP2A1 TFEB PPM1B UMPS NEK10 ASNS PRKRA ATP5PD HDAC1 DOC2A HNRNPC SF3A3 EBNA1BP2 SMARCB1 HADHA PURB NALCN HBEGF MCM6 LSM12 UBAP1 DCTN2 ESRRA
